Gene lists read by software from the paper's tables and supplementary files (Rummagene). Names were converted to human gene symbols, whatever the organism studied; row order is not kept.

Genes (364): ABCA1, ABCA13, ABCC3, ACAP1, ACP3, ADAM8, ADAMTS14, ADGRE2, ADM, ADPGK, ADTRP, AHNAK2, AKR1B10, ALDH3B1, ALG2, ALOX5, ALOX5AP, AMPD3, ANGPTL4, ANKRD1, ANTXR2, ANXA2, AP3S1, AQP9, ASGR2, ATL3, ATP6V0D2, B4GALT1, BACE2, BATF, BCL2A1, BCL3, BDKRB2, BET1, BHLHE40, BIRC3, C1R, C1RL, C1S, C1orf162, C5AR1, CA12, CACNA2D4, CAPZA1, CASP4, CAST, CATSPER1, CAV1, CCL13, CCL18, CCL2, CCL20, CCL7, CCR1, CCR2, CD14, CD163, CD164, CD1D, CD200R1, CD300A, CD300E, CD300LB, CD44, CD70, CDCP1, CEACAM4, CEBPB, CFB, CFI, CHCHD7, CHI3L1, CHI3L2, CLCF1, CLDN23, CLEC2B, CLEC5A, CLRN3, COL13A1, COL1A1, COL6A3, COL8A1, COXFA4L3, CPA4, CPD, CR1, CRYBG1, CSF2, CSF3, CSTA, CTBS, CTSB, CTSC, CTSL, CTSZ, CXCL1, CXCL2, CXCL3, CXCL5, CXCL6, CXCL8, CYP1B1, CYTH4, CYTIP, DPYD, DRAM1, DSC2, DSE, DYNLT3, DYRK3, ELK3, ELL2, EMB, ENTHD1, EREG, ERO1A, EVA1A, F13A1, FAM177B, FAM20C, FAS, FCAR, FCER1G, FCGBP, FCGR2A, FCGR2B, FCGR3A, FOLR3, FOSL1, FOSL2, FPR1, FPR2, GCLM, GCNT1, GIPC2, GLIPR1, GLRX, GNA15, GNS, GPAT3, GPR160, GPR84, GPRC5A, GPX8, HAMP, HEXB, HILPDA, HIPK3, HK3, HMGA2, HMOX1, HRH1, HSD3B7, HSPA5, IBSP, ICAM1, IER3, IGFBP6, IKBIP, IL11, IL13RA1, IL15, IL18R1, IL1A, IL1B, IL1R1, IL1R2, IL1RN, IL2RA, IL31RA, IL36B, IL4R, IL6, IL7R, INSIG2, IQGAP1, ITGA5, ITGAM, ITK, JAK3, KMO, KRT16, KRT7, KRT80, KYNU, LACTB, LAIR1, LCN2, LDHA, LGALS12, LIF, LILRA5, LILRB2, LILRB3, LIMS1, LMAN1, LOX, LRG1, LRRC15, LRRC25, LRRFIP1, LTBP2, LY96, LYVE1, MAN1A1, MAN1C1, MAP3K8, MAPK13, MARCO, MCEMP1, MCTP2, MEDAG, MET, MFSD1, MGST1, MME, MMP1, MMP10, MMP19, MMP3, MMP7, MMP8, MPZL3, MRC1, MS4A4A, MVP, MYO1G, MYOF, NABP1, NAMPT, NDRG1, NECTIN4, NFKBIZ, NOD2, NPC2, NTAN1, ORM1, OSMR, OSTF1, P4HA1, P4HA2, PAPPA, PDK3, PDPN, PF4V1, PI3, PIM1, PLA2G2A, PLAUR, PLB1, PLIN2, PLK3, PLOD2, PLP2, PPBP, PPP1R18, PPP1R3B, PRELID2, PROS1, PRSS23, PTGES, PTGS2, PTP4A2, PTPN2, PTPN22, PTPN7, PTX3, PYGL, RAB13, RAB27A, RAC2, RARRES1, RBM47, RCAN1, RDH10, RETN, REXO2, RHOH, RNASE2, RNASE3, RNF144B, RNF149, RRAS, RUNX2, S100A10, S100A11, S100A4, S100A8, S100A9, SAA1, SAA2, SAT1, SDC4, SELE, SERPINA1, SERPINB1, SERPINB2, SERPINB8, SERPINE1, SGMS2, SH2D2A, SIGLEC10, SIGLEC7, SIGLEC9, SLAMF8, SLC11A1, SLC16A10, SLC16A3, SLC2A3, SLC39A14, SLC66A3, SLC6A6, SLPI, SNX10, SOAT1, SOCS3, SOD2, SPAG4, SPINK1, SPOCD1, SPP1, SRGN, SRPX2, ST8SIA4, STAB1, STC1, SUMF1, SYTL2, TACSTD2, TFPI2, TGFBI, TGM2, THBD, THBS1, TIMP1, TLCD2, TLR2, TMBIM1, TMED5, TMEM70, TNFAIP2, TNFAIP3, TNFAIP8, TNFRSF11A, TNFRSF1A, TNFRSF1B, TNFRSF9, TNFSF14, TPM3, TPP1, TREM1, TREML2, TSLP, UAP1, UGCG, UPP1, VASN, VDR, VENTX, VSIG4, WIPI1, YBX3, ZC3H12A, ZNF267
Column: Table_2.DOCX-0-gene
Caption: genes that were significantly correlated to lncRNA AC003092.1 enriched notably in immune-related GO terms (**Supplementary Table 2**)  Click here for additional data file

Genes (38): ANO1, BATF3, CD44, CNN3, CYP1B1, EEPD1, F3, GLDC, GTPBP1, HEY2, HIVEP2, HOXC10, HOXC11, HOXC13, HOXC6, IQCE, IRX5, JAKMIP1, LEF1, LRRC32, MATN1, NAA11, NINL, PAQR3, PROX1, RFPL3, RNF19A, SLC44A3, SNCB, SPRY4, TFPI2, UNC5A, VCAM1, WFS1, ZFP14, ZFP82, ZNF146, ZNF260
Column: fgene-12-633812.nxml--Predicted_target
Caption: in the next study (Spearman rank correlation coefficient r > 0.4, p < 0.001; **Table 1**)  List of eRNAs-target gene pairs with significant correlationSLC44A3CNN3F3PROX1MATN1VCAM1BATF3CYP1B1PAQR3NAA11JAKMIP1WFS1LEF1SPRY4SNCBUNC5AHEY2HIVEP2IQCEEEPD1TFPI2RNF19AGLDCANO1CD44LRRC32HOXC10HOXC11HOXC13HOXC6HOTAIRIRX5ZFP14ZFP82ZNF146ZNF260NINLRFPL3GTPBP1

Paper: PMC8012670
